Paper: PMC8820630
Gene lists read by software from the paper's tables and supplementary files (Rummagene). Names were converted to human gene symbols, whatever the organism studied; row order is not kept.

Column: pone.0262469.s010.docx-0-Title
Caption: Target information and native docking validation of TNF, VEGFA, MAPK3, STAT3 and PTGS2.(DOCX)  Click here for additional data file
Genes (5): MAPK3, PTGS2, STAT3, TNF, VEGFA

Column: pone.0262469.s008.docx-0-Common_name
Caption: (DNA, RNA, and proteins) [33]. The docking scores were depicted in Fig 8A and **S5 Table**  Target information of ELP in the treatment of RA.(DOCX)  Click here for additional data file
Genes (46): AKT1, BCL2, BCL2L1, CASP3, CCL2, CD40LG, CDK2, CTSK, CYP1A1, EGFR, F3, GSTA1, GSTM1, HSPA5, IFNG, IGF1R, IKBKB, IL1A, IL1B, IL2, IL2RA, IL4, IL6, JAK2, JAK3, JUN, KDR, MAPK14, MAPK3, MCL1, MMP1, MPO, NFKB1, NOS2, NQO1, PIK3CG, PIM1, PTGES, PTGS2, STAT1, STAT3, TGFB1, TLR9, TNF, TP53, VEGFA

Column: pone.0262469.s007.docx-0-Gene_Symbol
Caption: 563 edges when a combined score of > 0.4 was used (Fig 5 and **S4 Table**)  361 RA-related targets were retrieved from GeneCards, CTD, and OMIM databases.(DOCX)  Click here for additional data file
Genes (175): ACP5, ADAM17, ANGPT1, ANKH, ANKRD55, ANXA1, BCL2, BGLAP, BTNL2, C4A, CARD8, CAT, CAV1, CCL17, CCL2, CCL20, CCL3, CCL5, CCN2, CCR2, CCR6, CD244, CD247, CD28, CD40LG, CD79A, CD80, CD86, CHI3L1, CIITA, COL2A1, COMP, COMT, CRP, CSF1, CSF1R, CSF2, CTLA4, CTSK, CTSL, CXCL1, CXCL12, CXCL5, CXCL6, CXCL8, DCLRE1C, DEK, ERAP1, FAS, FASLG, FCGR3A, FCRL3, FLG, FLT1, FOLR2, FOS, FOXP3, FSTL1, HAPLN1, HLA-B, HLA-C, HLA-DMA, HLA-DMB, HLA-DPB1, HLA-DQA1, HLA-DQA2, HLA-DQB1, HLA-DRA, HLA-DRB1, HLA-DRB5, HMGB1, HSPA5, ICAM1, IFNG, IL10, IL11, IL13, IL15, IL17A, IL17RA, IL18, IL1A, IL1B, IL1R1, IL1RN, IL2, IL23A, IL23R, IL2RA, IL2RB, IL37, IL4, IL6, IL6R, IL6ST, IRF5, ITGAL, ITGB2, JUN, LACC1, LTA, LTF, MACIR, MAPK14, MEFV, MICA, MICB, MIF, MMP1, MMP12, MMP13, MMP3, MMP9, MPO, MRAP, MYD88, NFKB1, NFKBIL1, NLRP1, NLRP3, NOD2, NPY, NR4A2, OLAH, PADI4, PRKCD, PRTN3, PSTPIP1, PTGES, PTGS2, PTH, PTPN2, PTPN22, PTPRC, REL, RELB, S100A12, S100A9, SAA1, SELE, SERPINH1, SLC11A1, SLC22A4, SPP1, STAT1, STAT3, STAT4, SUPT20H, TAGAP, TBX1, TEK, TFRC, TGFB1, TIMP1, TLR2, TLR4, TLR9, TNF, TNFAIP3, TNFAIP6, TNFRSF11A, TNFRSF11B, TNFRSF1A, TNFRSF1B, TNFSF11, TNFSF13, TNFSF13B, TNFSF4, TNIP1, TRAF1, TTR, VCAM1, VDR, VEGFA, VIP

Column: pone.0262469.s007.docx-0-Gene_Symbol_1
Caption: 563 edges when a combined score of > 0.4 was used (Fig 5 and **S4 Table**)  361 RA-related targets were retrieved from GeneCards, CTD, and OMIM databases.(DOCX)  Click here for additional data file
Genes (179): ABCB1, ABCC4, ACKR3, AIFM1, AKT1, AKT2, ALB, APP, ATF3, ATF4, ATF6, BAD, BAK1, BAX, BBC3, BCL2A1, BCL2L1, BCL2L11, BCL3, BECN1, BID, BIRC3, BIRC5, BST2, C3, CASP1, CASP3, CASP7, CASP8, CASP9, CCL13, CCL21, CCL4, CCL7, CCNA2, CCNB1, CCND1, CCR7, CD2, CD44, CD55, CDH1, CDK1, CDK2, CDK4, CDKN1A, CEBPB, CENPB, CHUK, CLGN, CLU, COL1A1, COL5A1, CTNNB1, CTSB, CXCL10, CXCL13, CXCL2, CXCL3, CXCR2, CXCR4, CYCS, CYP1A1, DDIT3, DKK1, DUSP1, EEF1A1, EFEMP1, EGF, EGFR, EGR1, ERN1, F3, FKBP5, FOXO1, GATA3, GBP1, GCLC, GP1BB, GPX1, GPX2, GSK3B, GSTA1, GSTM1, GSTP1, GZMB, HIF1A, HLA-DOA, HMOX1, HPGD, HRAS, HSD11B2, HSPA1A, HSPB1, HSPD1, HTR2A, IER3, IFI6, IGF1R, IGFBP3, IKBKB, IL12A, IL12B, IL1RAP, IL21R, IL5, ISG15, ISG20, ITM2A, JAK1, JAK2, JAK3, KDR, LEP, MAPK1, MAPK3, MARCKS, MCL1, MET, MKI67, MMP2, MS4A1, MTOR, MTR, MYC, NFE2L2, NFKBIA, NGFR, NOS2, NQO1, NR2F2, NR3C1, OAS1, ODC1, OGG1, PCK1, PCNA, PER2, PIK3CD, PIK3CG, PIM1, PLA2G4A, PLAT, PLPP3, PMAIP1, PPARG, PPP1CB, PTGS1, PTHLH, RELA, SAT1, SELL, SELP, SLC20A1, SLC22A6, SLC22A7, SLC3A2, SLC7A11, SOCS1, SOD1, SOD2, STAT6, TAC1, TGFA, TGFB2, TICAM1, TIMP2, TIMP3, TJP1, TLR6, TNFAIP2, TNFRSF10B, TNFSF10, TP53, TXNIP, TXNRD1, VIM, XBP1, XIAP
